Paper: PMC8446599
Source: Rummagene, which extracts columns of genes from supplementary tables. Genes are given as human symbols even where the study used another organism, and not in the table's order.

Column: fonc-11-698023.nxml--Target
Caption: glycolysis transporters, key enzymes, and signaling pathways are undergoing or have entered clinical trials (**Table 1**)  A list of glycolytic inhibitors targeting transporters, key enzymes, and signaling pathway in the glucose metabolic pathwayGLUT1GLUT3GLUT12HK2PFKFB3PKM2LDHAMCT1MCTsHIF-1
Genes (8): PKM SETD2 SLC2A3 SLC2A1 PFKFB3 LDHA HK2 SLC2A12
